Paper: PMC5687041
Gene lists read by software from the paper's tables and supplementary files (Rummagene). Names were converted to human gene symbols, whatever the organism studied; row order is not kept.

Column: supp_E17-05-0333v1_mc-E17-05-0333-s02.xlsx-result_table_OneClassMahalanobi-Unnamed_3
Caption: Supplemental Materials
Genes (1195): AADAT, AAK1, ABCB8, ABHD16A, ABLIM1, ABTB1, ACAD9, ACADVL, ACIN1, ACKR3, ACOT4, ACTMAP, ACTR3B, ACTRT2, ACVR1C, ACY3, ADAM17, ADAM19, ADAM33, ADAMTS4, ADAMTS5, ADARB1, ADAT1, ADCY10, ADH7, AGBL5, AGMAT, AGO1, AIFM1, AIFM2, AIFM3, AIRIM, AKAP4, AKAP5, AKAP8, AKR1C4, ALDH16A1, ALDH3B1, ALDH9A1, ALKBH1, ALKBH8, ALOX15B, AMOTL2, AMPD3, ANAPC10, ANAPC11, ANAPC13, ANAPC2, ANAPC4, ANAPC5, ANGEL1, ANKEF1, ANKFN1, ANKRD20A1, ANLN, ANXA10, ANXA11, AP1M2, APC2, APOBEC3D, ARHGAP17, ARHGAP30, ARHGEF11, ARHGEF15, ARHGEF17, ARHGEF25, ARL13B, ARL14, ARL15, ARL4A, ARL4C, ARL5A, ARL8A, ARMC1, ARPC2, ARSL, ASB1, ASB12, ASB2, ASCC3, ASH1L, ASIC3, ASPM, ATAD1, ATM, ATOH8, ATP11C, AURKA, AURKB, AURKC, AVEN, AVPR2, AXDND1, B3GLCT, B3GNT4, BAAT, BACE1, BAHD1, BARD1, BAZ1A, BBLN, BCAS2, BCL2L13, BCL2L15, BFAR, BMPR1A, BRCA2, BRD9, BRF1, BRI3, BTN3A2, BUB1, BUB1B, BUB3, BUD31, C1GALT1, C1QB, C1QTNF2, C1RL, C1orf210, C1orf50, C1orf74, C21orf91, C2CD3, C3orf52, C5orf24, C9orf72, CA12, CA4, CABP7, CABYR, CACNG3, CACNG4, CALB2, CALHM1, CALHM6, CAMKV, CAPG, CARD8, CARMIL3, CASC3, CASP4, CBFA2T2, CBFB, CBX5, CBX7, CCAR1, CCDC121, CCDC149, CCDC51, CCDC70, CCDC86, CCDC89, CCDC9, CCL1, CCL21, CCL28, CCNA2, CCNB1, CCP110, CCT8, CD244, CD248, CD5, CD6, CDC16, CDC20, CDC23, CDC27, CDC40, CDC5L, CDC6, CDCA5, CDCA8, CDH1, CDH5, CDK1, CDK11B, CDK13, CDK5RAP2, CDKL5, CDKN2A, CDT1, CEACAM8, CELA3A, CELF6, CENPA, CENPE, CENPF, CENPK, CENPO, CENPT, CEP135, CEP192, CEP250, CEP55, CETN1, CFAP65, CHFR, CHMP1A, CHRDL1, CHRNA5, CHST8, CIBAR2, CIPC, CIT, CKAP2, CKAP5, CLASP1, CLCNKB, CLDN10, CLDND1, CLEC4C, CLPB, CMBL, CMKLR2, CNGB1, CNTFR, CNTN6, COA3, COA7, COCH, COG7, COL25A1, COL5A1, COMMD1, COTL1, COX7A2L, CPA2, CPA5, CPM, CPVL, CRABP1, CRADD, CREB5, CREBBP, CRISP2, CRTAP, CRYBG3, CRYGA, CSN3, CTLA4, CTNNBL1, CTRC, CTRL, CTSB, CTSG, CUL3, CWC27, CXCL8, CXorf38, CXorf58, CYC1, CYP2C19, CYP46A1, CYP4F22, DBP, DCLRE1C, DDRGK1, DDX24, DDX41, DEFB124, DEPDC7, DFFB, DGAT2, DGCR6, DGKI, DHPS, DIRAS3, DLD, DLGAP1, DLL4, DMBT1, DMRTC1, DNAH10, DNMT3B, DOCK2, DOCK9, DOK1, DPEP3, DPH7, DPP7, DQX1, DRD1, DSCAM, DSE, DTL, DUOX2, DUSP8, DYNC1H1, DYNC1LI2, E2F2, E2F3, ECD, ECT2, EDC4, EFTUD2, EGFL6, EGFL7, EGLN2, EHD2, EIF2AK3, EIF2B2, EIF3A, EIF3F, ELAC2, ELF3, ELK1, ELOVL4, EMC10, EME1, EML3, ENOX2, EPPIN, ERCC4, ESPL1, ETNPPL, EXOC3, EYA4, EZR, F2RL2, FABP3, FAM167A, FAM181A, FAM184A, FAM234A, FAM47B, FAM76B, FANCC, FANCE, FANCI, FARSB, FATE1, FBLN5, FCRL6, FFAR3, FGF12, FGFR2, FGL2, FIGN, FITM1, FIZ1, FKBP6, FKBP9, FOSL2, FOXL2, FOXN3, FPR1, FXYD5, FYTTD1, FZD8, FZD9, GAA, GABRA6, GABRD, GABRR1, GAD1, GAK, GALC, GALNT5, GALR3, GARIN2, GDF9, GEM, GEMIN6, GET1, GGTLC2, GIMAP5, GINS1, GJA5, GJB1, GJB3, GJC3, GLIPR1L2, GLRX, GLT1D1, GLT8D1, GMNN, GNAS, GNB4, GNPTAB, GOLGA2, GOLGA5, GORAB, GORASP1, GOSR2, GPR19, GPR55, GPR61, GPR68, GPRIN1, GPX2, GPX5, GRHL3, GRID1, GRIK3, GRK5, GSTK1, GSTM4, GTF2I, GTPBP1, GTSF1L, GUCA2B, GUCY2C, GZMA, H1-7, H1-8, H2AC14, H2AC17, H2AC25, H2AX, HACL2, HAT1, HAUS1, HAUS3, HAUS4, HAUS7, HAVCR2, HCFC1, HDAC1, HDX, HEATR1, HEXIM2, HGS, HHIP, HIGD2A, HINFP, HIVEP1, HK1, HLA-DQA1, HLCS, HMBS, HMGN5, HMMR, HNMT, HOOK1, HP1BP3, HPCA, HPCAL1, HSBP1, HSD17B7, HSF2, HSFX1, HSPBAP1, HTR1B, HTR5A, IARS1, IBSP, ICAM3, IDH1, IFNK, IFNW1, IFT122, IFT54, IK, IKBKG, IL10RA, IL17C, IL17RB, IL18BP, IL18R1, IL4R, INCENP, INHBA, INIP, INTS1, IQUB, IRF2BPL, ISLR, ITGA11, ITGA6, ITGB1BP1, ITM2B, ITPR1, JAG2, JPH2, KALRN, KANSL1, KAT6A, KAT8, KATNA1, KATNAL1, KCNAB3, KCNH4, KCNH7, KCNJ6, KCNK18, KCNK5, KCNK6, KCNMB3, KCNN1, KCNN4, KCNT2, KCTD13, KDM5C, KEAP1, KIF11, KIF12, KIF14, KIF16B, KIF18A, KIF20A, KIF21B, KIF22, KIF23, KIF2A, KIF2B, KIF2C, KIF4A, KIFC1, KIFC2, KLK1, KLK11, KLK15, KLRG2, KMT2C, KNSTRN, KRT28, KRT5, KRTAP13-2, KRTAP19-6, KRTAP19-7, KY, LAMC1, LANCL1, LBP, LCE5A, LCK, LCN9, LDHAL6A, LDLRAD4, LEKR1, LGR4, LHFPL6, LHPP, LIG4, LILRA3, LIMD1, LIMK1, LIPE, LMTK3, LMX1A, LNX1, LPCAT4, LPP, LRP1, LRP10, LRP5, LRRC39, LRRC52, LRRC71, LRRFIP1, LRTM2, LSM14A, LSM2, LY86, LZIC, M6PR, MAB21L4, MACF1, MAD1L1, MAD2L1, MAGEC3, MAGEE1, MAMDC4, MAN1C1, MAN2C1, MAOA, MAP2K5, MAP3K2, MAP3K20, MAPRE3, MASTL, MATCAP2, MC5R, MCAM, MCPH1, MDH2, MED12, MED27, MEF2D, MEGF11, MEIG1, MEN1, METTL18, MFAP1, MGAT4B, MGLL, MICALL2, MID2, MLNR, MMADHC, MNT, MOCS1, MOGS, MRRF, MSI2, MSL3, MSTO1, MTBP, MTFP1, MTREX, MYC, MYD88, MYH4, MYH9, MYL6B, MYO18A, MYOG, MYORG, MZF1, N4BP2, NAA10, NACA2, NACC2, NAGS, NBL1, NCAPD2, NCAPD3, NCAPG, NCAPG2, NCAPH, NCAPH2, NCF2, NCOA6, NDC80, NDEL1, NDST4, NDUFA3, NDUFB10, NDUFB9, NECTIN4, NEDD4L, NEGR1, NEK10, NEK3, NEK6, NEK9, NEO1, NEURL1, NEUROD1, NFKBIE, NIPAL2, NKAP, NKTR, NKX6-2, NME8, NMNAT1, NOD1, NOL3, NPM1, NPM3, NPR3, NR1D1, NR5A1, NSFL1C, NSG2, NSUN7, NTMT1, NTN3, NTRK3, NUDC, NUF2, NUP133, NUP214, NUSAP1, NUTF2, ODAD4, OFD1, OGG1, OIP5, OR13C4, OR1D2, OR2L13, OR2L3, OR2L8, OR2T12, OR2T8, OR4D1, OR4K13, OR51E1, OR51M1, OR52E4, OR5V1, OSM, OTOS, OVGP1, OXGR1, P2RY10, PAFAH1B1, PAK2, PALB2, PALM, PAN2, PAPPA, PAPSS1, PASK, PATE2, PCDH18, PCDHB5, PCF11, PDE3A, PDE4B, PDIA6, PDK1, PDRG1, PDS5B, PDYN, PDZD4, PDZRN3, PEAK3, PEX10, PEX13, PGAP6, PGGT1B, PGM3, PHIP, PHPT1, PI4K2B, PI4KB, PIGR, PIK3CG, PINK1, PIP, PIPOX, PITPNB, PJA1, PJA2, PKD2L2, PKN3, PLAC8L1, PLCB2, PLCD3, PLEKHM1, PLK1, PLK2, PLK3, PLK4, PLRG1, PLXNC1, PML, POF1B, POLA1, POLD3, POLG, POLR1C, POLR3C, POU2F2, PPIE, PPM1F, PPM1L, PPP1CB, PPP1R1B, PPP1R26, PPP1R35, PPP2CA, PPP2R1A, PPP2R2B, PPP5C, PPWD1, PRC1, PRDM13, PRDM5, PREX1, PRG2, PRICKLE2, PRKAB1, PRKACB, PRKCE, PRKCQ, PRKG1, PRM1, PRM2, PRM3, PRMT1, PRMT2IP, PRMT5, PRMT6, PROC, PROM1, PROSER1, PRPF19, PRPF6, PRPF8, PRPH2, PRR13, PRR14L, PRRX2, PRSS23, PRSS3, PRSS35, PRSS55, PRTN3, PSD, PSMA4, PSMD13, PSMD6, PSMD8, PSTK, PTAFR, PTER, PTGER2, PTGR2, PTGS2, PTK7, PTP4A3, PYGB, QRFP, RAB22A, RAB24, RAB25, RAB29, RAB37, RAB8A, RABGEF1, RABGGTB, RAC2, RAD21, RAD23A, RAD50, RAD51C, RAD52, RAN, RANBP3, RASGRP3, RASL11A, RB1, RBBP9, RBM10, RBM41, RBP5, RCAN3, RCC1, RCN3, RDH10, RDH8, REC8, REEP4, RELCH, RET, RFLNA, RFLNB, RFX6, RGL4, RGMA, RGR, RGS11, RHBDD3, RHBDL1, RHOT2, RIPK4, RMDN1, RNASE4, RNASEH2C, RNF113B, RNF141, RNF2, RNF214, RNF215, RPAIN, RPF1, RPS14, RPS6KA2, RRAGA, RRAS, RRM2B, RSPO2, RTKN2, RTN4IP1, RTP3, RUVBL2, RXFP2, RXFP4, RYK, RYR2, S100A10, S100A11, S100A2, S1PR5, SACK1D, SAFB, SALL3, SAMD9L, SAP30, SAP30BP, SARS2, SART1, SART3, SASS6, SBDS, SCD5, SCGB1D1, SCGB2A2, SCN11A, SCN1B, SCN5A, SCNN1A, SEC23A, SEC23B, SEC24B, SEH1L, SELENON, SELENOP, SEMA3C, SENP5, SEPHS1, SESTD1, SEZ6L2, SF3A1, SF3B1, SF3B5, SFMBT1, SFMBT2, SGO1, SGO2, SH2D3A, SH2D4A, SH3PXD2A, SHISA2, SIAH1, SIGLEC1, SIGLEC11, SIGMAR1, SIPA1, SIRAL1, SIRT2, SIRT3, SKA1, SKA2, SKIC8, SKP1, SLAMF1, SLAMF8, SLC13A3, SLC16A9, SLC22A12, SLC25A34, SLC25A47, SLC25A5, SLC2A8, SLC30A2, SLC30A3, SLC30A8, SLC33A2, SLC35D2, SLC37A4, SLC51A, SLC5A2, SLC5A3, SLC60A1, SLC68A1, SLC75A1, SLCO4A1, SLCO6A1, SLU7, SMAD2, SMARCD3, SMC1A, SMC1B, SMC2, SMC3, SMC4, SMDT1, SMIM12, SMIM14, SMU1, SNF8, SNRNP200, SNRPF, SNRPG, SNTG2, SNU13, SNW1, SNX29, SOD1, SON, SOX17, SP2, SPANXN4, SPATA2L, SPATC1, SPC24, SPP1, SPRING1, SPRR2A, SREBF2, SREK1, SRF, SRP14, SRSF1, SSUH2, ST14, ST6GAL2, STARD6, STEAP3, STIP1, STK16, STK39, STN1, STRA8, STRN, SULT1A2, SUMO1, SUN5, SUPT6H, SYP, SYT8, TAAR1, TACC3, TAF7L, TAF8, TAGLN2, TAL1, TBC1D17, TBC1D20, TBCC, TCEAL2, TCERG1L, TCF25, TCP1, TCTN3, TDG, TDO2, TEKT2, TENT4A, TENT4B, TESK1, THEMIS2, TIMCC, TIPARP, TKFC, TLR1, TLR2, TLR3, TM2D1, TMEM120A, TMEM125, TMEM129, TMEM134, TMEM164, TMEM167B, TMEM170A, TMEM182, TMEM185A, TMEM200A, TMEM201, TMEM245, TMEM64, TMEM69, TMEM71, TNC, TNFAIP1, TNFSF10, TNIP2, TNKS, TNNT3, TNP2, TOB1, TOMM22, TOP1, TOP2A, TOP2B, TOPORS, TOR1AIP1, TOR4A, TPCN1, TPCN2, TPGS2, TPX2, TRAF3, TREML4, TRIM21, TRIR, TRMT1, TRMT44, TRMU, TRNT1, TRPA1, TRPC3, TRPM6, TRPV1, TRPV4, TRUB2, TSPYL1, TSSK3, TSSK6, TTBK1, TTF2, TTLL12, TTR, TTYH3, TUBA1B, TUBA4A, TUBB2A, TUBB3, TUBB4B, TUBG1, TUBG2, TUBGCP6, TXNDC9, TXNL4A, U2AF1, U2AF2, UACA, UBA3, UBALD2, UBE2M, UBL5, UBQLN2, UBQLNL, UCHL5, UCK1, UCN, UCP3, UMPS, UNC93A, UPK3B, UPP1, UQCRC1, USE1, USF1, USP1, USP29, USP30, USP32, USPL1, UTS2, VAMP1, VMA22, VN1R1, VPS13D, VRK1, VTI1A, WBP2NL, WDR26, WDR41, WDR5B, WDR81, WDR89, WEE1, WFS1, WNK4, WNT2, WNT4, XAB2, XKR6, XPNPEP3, XYLT2, YEATS4, YRDC, ZBED2, ZBTB18, ZBTB37, ZBTB40, ZC3H4, ZC3H8, ZC4H2, ZCCHC10, ZFP3, ZFYVE27, ZHX2, ZNF114, ZNF155, ZNF16, ZNF165, ZNF189, ZNF205, ZNF35, ZNF354B, ZNF358, ZNF362, ZNF385C, ZNF445, ZNF511, ZNF549, ZNF561, ZNF57, ZNF575, ZNF583, ZNF641, ZNF664, ZNF668, ZNF670, ZNF688, ZNF713, ZNF750, ZNF786, ZNF85, ZNFX1, ZSCAN2, ZSCAN26, ZSCAN31, ZW10, ZWILCH, ZWINT

Column: supp_E17-05-0333v1_mc-E17-05-0333-s04.xlsx-dna_damage_txt_ANALYSIS_dna1_c1-Unnamed_7
Caption: Supplemental Materials
Genes (1232): ABTB1, ABTB2, ABTB3, ACACA, ADGRA1, ADRM1, ADSS1, AGTR1, AIRE, AKT1, AKTIP, AMBRA1, AMFR, AMN1, ANAPC1, ANAPC10, ANAPC11, ANAPC13, ANAPC2, ANAPC4, ANAPC5, ANAPC7, ANKFY1, ANKIB1, ANKRD13A, ANKRD13B, ANKRD13D, ANKRD60, AREL1, ARIH1, ARIH2, ARK2C, ASB1, ASB10, ASB11, ASB12, ASB13, ASB14, ASB15, ASB16, ASB17, ASB18, ASB2, ASB3, ASB4, ASB5, ASB6, ASB7, ASB8, ASB9, ASCC2, ASH1L, ASPSCR1, ASXL2, ATE1, ATG10, ATG12, ATG16L1, ATG3, ATG4A, ATG4C, ATG4D, ATG7, ATG9A, ATM, ATP5F1A, ATR, ATXN3, ATXN3L, ATXN7, ATXN7L1, ATXN7L2, AUP1, AURKA, BABAM2, BACH1, BACH2, BAG1, BAG2, BAP1, BARD1, BAZ1A, BAZ1B, BCL6, BCL6B, BFAR, BIRC2, BIRC3, BIRC6, BIRC7, BMI1, BMPR2, BPTF, BRAP, BRCA1, BRCC3, BRD1, BRPF1, BRSK1, BRSK2, BRWD1, BRWD3, BTBD1, BTBD16, BTBD2, BTBD3, BTBD6, BTBD7, BTBD8, BTBD9, BTRC, BUB1B, CACYBP, CALCOCO1, CALCOCO2, CAND1, CAND2, CAPN15, CBL, CBLB, CBLC, CBLL1, CBLL2, CCIN, CCNB1, CCNB1IP1, CCNF, CCNT2, CDC16, CDC20, CDC20B, CDC23, CDC25A, CDC26, CDC27, CDC34, CDCA3, CDH1, CDKL5, CEP55, CGN, CGRRF1, CHD3, CHD5, CHFR, CIAO1, CIITA, CISH, CLMN, CNOT4, COBL, COP1, COPS2, COPS3, COPS4, COPS5, COPS6, COPS7A, COPS7B, COPS8, CPS1, CPSF1, CRBN, CSMD3, CSNK1A1L, CUEDC1, CUL1, CUL2, CUL3, CUL4A, CUL4B, CUL5, CUL7, CXXC1, CYLD, DAAM2, DCAF1, DCAF10, DCAF11, DCAF12, DCAF12L1, DCAF12L2, DCAF13, DCAF16, DCAF17, DCAF4, DCAF4L1, DCAF4L2, DCAF5, DCAF6, DCAF7, DCAF8, DCAF8L1, DCST1, DCUN1D1, DCUN1D2, DCUN1D3, DCUN1D4, DCUN1D5, DDA1, DDB1, DDB2, DDI1, DDI2, DDX5, DERL1, DERL2, DERL3, DET1, DHX40, DHX57, DHX9, DIDO1, DIP2C, DMRT3, DMRTA1, DMRTA2, DNAH3, DNAJA1, DNAJA2, DNAJB2, DPF1, DPF2, DRC5, DSG1, DTL, DTX1, DTX2, DTX3, DTX3L, DTX4, DYNLT1, DZANK1, DZIP3, ECPAS, EDEM1, EEA1, EED, EFTUD2, EIF2AK4, EIF3F, EIF3H, ELOA, ELOA2, ELOB, ELOC, ENC1, EPN1, EPN2, EPN3, EPS15, EPS15L1, ERCC5, ERCC8, ERLIN1, ETV6, EWSR1, EXOSC9, FAAP20, FAF1, FAF2, FAM133B, FAN1, FANCL, FAU, FBH1, FBXL12, FBXL13, FBXL14, FBXL15, FBXL16, FBXL17, FBXL18, FBXL2, FBXL20, FBXL22, FBXL3, FBXL4, FBXL5, FBXL6, FBXL7, FBXL8, FBXO10, FBXO11, FBXO15, FBXO17, FBXO2, FBXO21, FBXO22, FBXO24, FBXO25, FBXO27, FBXO28, FBXO3, FBXO30, FBXO31, FBXO32, FBXO33, FBXO34, FBXO36, FBXO38, FBXO39, FBXO4, FBXO40, FBXO41, FBXO42, FBXO43, FBXO44, FBXO45, FBXO47, FBXO5, FBXO6, FBXO7, FBXO8, FBXO9, FBXW11, FBXW12, FBXW2, FBXW4, FBXW5, FBXW7, FBXW8, FBXW9, FEM1B, FGF11, FOLH1, FUS, FXR1, FZR1, G2E3, G3BP1, GABARAP, GABARAPL1, GABARAPL2, GABPA, GAN, GGA1, GGA2, GGA3, GMCL1, GNB2, GPS1, GRWD1, GSPT1, GZF1, H2AZ1, HACE1, HADHA, HADHB, HDAC6, HECTD1, HECTD2, HECTD3, HECW1, HECW2, HERC1, HERC2, HERC3, HERC4, HERC5, HERC6, HERPUD1, HERPUD2, HGS, HIC1, HIC2, HLTF, HMGXB4, HUWE1, IBTK, IFT80, IKBKB, IKBKE, IKBKG, IL4I1, IMPACT, INCENP, ING1, ING2, ING3, ING4, INTS12, IQUB, IRF2BP1, IRF2BPL, ISG15, ITCH, IVNS1ABP, JADE1, JADE2, JADE3, JOSD1, JOSD2, KALRN, KATNB1, KBTBD11, KBTBD2, KBTBD3, KBTBD4, KBTBD6, KBTBD7, KBTBD8, KCTD10, KDM2A, KDM2B, KDM4C, KDM5B, KDM5C, KDM5D, KDM7A, KEAP1, KIDINS220, KIF14, KLHL1, KLHL10, KLHL11, KLHL12, KLHL13, KLHL14, KLHL15, KLHL17, KLHL18, KLHL2, KLHL20, KLHL21, KLHL22, KLHL24, KLHL25, KLHL26, KLHL27, KLHL28, KLHL29, KLHL3, KLHL30, KLHL31, KLHL32, KLHL34, KLHL36, KLHL4, KLHL40, KLHL41, KLHL42, KLHL5, KLHL6, KLHL7, KLHL8, KLHL9, KMT2E, KRT6B, KYAT3, LATS1, LATS2, LGALS3BP, LMO7, LNX1, LNX2, LONRF1, LONRF2, LONRF3, LRBA, LRPPRC, LRR1, LRRC41, LRSAM1, LTN1, LUC7L2, LZTR1, MAEA, MAN1B1, MAP1LC3A, MAP1LC3C, MAP2K5, MAP3K1, MAP3K2, MAP3K3, MAPK14, MARK1, MARK2, MARK3, MARK4, MDC1, MDM2, MDM4, MEX3A, MEX3B, MEX3C, MEX3D, MGRN1, MIB1, MIB2, MID1, MID2, MIDN, MKRN1, MKRN2, MKRN3, MLLT10, MNAT1, MOCS2, MOCS3, MPND, MSL2, MTF2, MUL1, MYCBP2, MYH9, MYLIP, MYNN, MYO1E, MYSM1, N4BP2, NAA10, NACA, NACAD, NACC1, NACC2, NAE1, NBEA, NBR1, NCF4, NEDD4, NEDD4L, NEDD8, NEIL3, NEURL1, NEURL2, NFATC2IP, NFKBIA, NFX1, NFXL1, NHLRC1, NIPBL, NLE1, NOP56, NOSIP, NPLOC4, NSD1, NSD2, NSFL1C, NSMCE1, NSMCE2, NUB1, NUDT21, NUP153, NUP43, NXF1, OASL, OBI1, ODF2L, OPTN, OTUB1, OTUB2, OTUD1, OTUD4, OTUD5, OTUD6A, OTUD6B, OTUD7A, OTUD7B, OTULIN, PAAF1, PAFAH1B1, PAN2, PARD6A, PARD6B, PARD6G, PARP10, PARP11, PATZ1, PCF11, PCGF1, PCGF2, PCGF3, PCGF5, PCGF6, PCMTD2, PCNP, PDCD6, PDHA2, PDZRN3, PEX10, PEX12, PEX2, PHF1, PHF10, PHF11, PHF12, PHF13, PHF19, PHF2, PHF20, PHF21A, PHF21B, PHF23, PHF3, PHF6, PHF7, PHF8, PHIP, PHOSPHO2, PIAS1, PIAS2, PIAS3, PIAS4, PJA1, PJA2, PML, POC1B, POLH, POLI, POLK, POLR2E, POMP, PPIL2, PPP1R12A, PPP3CA, PRDX3, PRDX4, PRKCI, PRKCZ, PRKN, PRPF19, PRPF8, PSMA1, PSMA2, PSMA3, PSMA4, PSMA5, PSMA6, PSMA7, PSMA8, PSMB1, PSMB10, PSMB2, PSMB3, PSMB4, PSMB5, PSMB6, PSMB7, PSMC1, PSMC2, PSMC3, PSMC4, PSMC5, PSMC6, PSMD1, PSMD10, PSMD11, PSMD12, PSMD13, PSMD14, PSMD2, PSMD3, PSMD4, PSMD5, PSMD6, PSMD7, PSMD8, PSMD9, PSME1, PSME2, PSME3, PSME4, PSMF1, PSMG1, PSMG2, PWP1, PWP2, PYGO1, PYGO2, RAB40A, RAB40B, RAB40C, RABGEF1, RACK1, RAD18, RAD23A, RAD23B, RAG1, RAI1, RANBP2, RAPSN, RB1CC1, RBBP4, RBBP5, RBBP6, RBBP7, RBCK1, RBM10, RBM39, RBM5, RBM6, RBM8A, RBP2, RBSN, RBX1, RC3H1, RC3H2, RCBTB1, RCBTB2, RCHY1, RECQL, REV1, RFFL, RFPL1, RFPL2, RFPL4B, RFWD3, RHBDD3, RHOBTB1, RHOBTB2, RHOBTB3, RIMBP2, RLIM, RMND5A, RMND5B, RNF10, RNF103, RNF11, RNF111, RNF112, RNF113A, RNF113B, RNF114, RNF115, RNF121, RNF122, RNF123, RNF125, RNF126, RNF128, RNF13, RNF130, RNF133, RNF135, RNF138, RNF139, RNF14, RNF141, RNF144A, RNF144B, RNF145, RNF146, RNF149, RNF150, RNF151, RNF152, RNF157, RNF166, RNF167, RNF168, RNF169, RNF17, RNF170, RNF175, RNF180, RNF181, RNF182, RNF183, RNF185, RNF186, RNF187, RNF19A, RNF19B, RNF2, RNF20, RNF212, RNF213, RNF214, RNF215, RNF216, RNF217, RNF220, RNF24, RNF25, RNF26, RNF32, RNF34, RNF38, RNF4, RNF40, RNF41, RNF43, RNF44, RNF6, RNF7, RNF8, RNFT1, RPL14, RPL19, RPL3, RPL5, RPL6, RPRD1B, RPS2, RPS27A, RSPRY1, RTF2, RWDD1, RWDD2A, RWDD2B, RWDD3, RWDD4, RYBP, S100A7, S100A8, S100A9, SACS, SAE1, SAXO6, SELENOS, SENP1, SENP2, SENP3, SENP5, SENP6, SENP7, SENP8, SERF2, SERPINH1, SF3A1, SF3A3, SF3B3, SH3RF1, SH3RF2, SHARPIN, SHPRH, SIAH1, SIAH2, SIK2, SIRT2, SKIC8, SKP1, SKP2, SLX4, SMARCAD1, SMU1, SMURF1, SMURF2, SNRK, SNRNP25, SNRNP40, SOCS1, SOCS2, SOCS3, SOCS4, SOCS5, SOCS6, SOCS7, SP100, SP110, SP140, SPAG1, SPDYA, SPECC1, SPOP, SPOPL, SPRTN, SPSB1, SPSB2, SPSB3, SPSB4, SPTBN1, SQSTM1, SSBP1, STAM, STAM2, STAMBP, STAMBPL1, STUB1, SUB1, SUGT1, SUMF1, SUMO1, SUMO2, SUMO3, SUMO4, SYVN1, TAB2, TAB3, TAF15, TAF1D, TAF3, TANK, TAX1BP1, TBCE, TBCEL, TBK1, TBKBP1, TBL1X, TBL1XR1, TBL1Y, TBL3, TCF12, TCF20, TDP2, TDRD3, TEX13A, TFG, TGS1, TLE1, TLE2, TLE3, TMEM183A, TMUB1, TMUB2, TNFAIP1, TNFAIP3, TNIP2, TNK2, TNRC6C, TOLLIP, TOM1, TOM1L1, TOM1L2, TOPBP1, TOPORS, TRAF2, TRAF3, TRAF4, TRAF5, TRAF6, TRAF7, TRAIP, TREX2, TRIM11, TRIM13, TRIM17, TRIM2, TRIM21, TRIM22, TRIM23, TRIM24, TRIM25, TRIM28, TRIM3, TRIM32, TRIM33, TRIM35, TRIM36, TRIM37, TRIM38, TRIM4, TRIM41, TRIM42, TRIM45, TRIM46, TRIM47, TRIM48, TRIM49, TRIM5, TRIM50, TRIM52, TRIM54, TRIM55, TRIM58, TRIM6-TRIM34, TRIM60, TRIM61, TRIM62, TRIM63, TRIM65, TRIM67, TRIM68, TRIM69, TRIM7, TRIM71, TRIM72, TRIM8, TRIM9, TRIML1, TRIP12, TRPC4AP, TSG101, TSPAN17, TTC12, TTC3, TTN, TUBA4A, TUFM, TULP4, TUSC2, UBA1, UBA2, UBA3, UBA5, UBA52, UBA6, UBA7, UBAC1, UBAC2, UBALD1, UBALD2, UBAP1, UBAP2, UBAP2L, UBASH3A, UBASH3B, UBB, UBE2A, UBE2B, UBE2C, UBE2D1, UBE2D2, UBE2D3, UBE2D4, UBE2E1, UBE2E2, UBE2E3, UBE2F, UBE2G1, UBE2G2, UBE2H, UBE2I, UBE2J1, UBE2J2, UBE2K, UBE2L6, UBE2M, UBE2N, UBE2NL, UBE2O, UBE2Q1, UBE2Q2, UBE2R2, UBE2S, UBE2T, UBE2U, UBE2V1, UBE2V2, UBE2W, UBE2Z, UBE3A, UBE3B, UBE3C, UBE3D, UBE4A, UBE4B, UBFD1, UBL3, UBL4A, UBL4B, UBL5, UBL7, UBLCP1, UBOX5, UBQLN1, UBQLN2, UBQLN3, UBQLN4, UBQLNL, UBR1, UBR2, UBR3, UBR4, UBR5, UBR7, UBTD1, UBTD2, UBXN10, UBXN11, UBXN2A, UBXN4, UBXN6, UBXN7, UBXN8, UCHL1, UCHL3, UCHL5, UEVLD, UFC1, UFD1, UFM1, UHRF1, UHRF2, UIMC1, UNC45A, UNKL, URM1, USP1, USP10, USP11, USP12, USP13, USP14, USP15, USP16, USP17L2, USP18, USP19, USP2, USP20, USP21, USP22, USP24, USP25, USP26, USP27X, USP28, USP29, USP3, USP30, USP31, USP32, USP33, USP34, USP35, USP36, USP37, USP38, USP39, USP4, USP40, USP42, USP43, USP44, USP45, USP46, USP47, USP48, USP49, USP5, USP50, USP51, USP53, USP54, USP6, USP7, USP8, USP9X, USP9Y, USPL1, UTP18, VCP, VCPIP1, VDAC2, VHL, VHLL, VPS11, VPS13A, VPS13D, VPS18, VPS36, VPS37A, VPS41, VPS8, WDCP, WDR12, WDR24, WDR26, WDR3, WDR5, WDR53, WDR59, WDR5B, WDR76, WDSUB1, WDTC1, WRNIP1, WSB1, WSB2, WWP1, WWP2, XAF1, XIAP, XPA, XRCC1, XRCC4, YAF2, YOD1, ZBTB1, ZBTB10, ZBTB11, ZBTB14, ZBTB16, ZBTB17, ZBTB18, ZBTB2, ZBTB20, ZBTB21, ZBTB24, ZBTB25, ZBTB26, ZBTB3, ZBTB32, ZBTB33, ZBTB34, ZBTB35, ZBTB37, ZBTB39, ZBTB4, ZBTB40, ZBTB41, ZBTB43, ZBTB44, ZBTB45, ZBTB46, ZBTB47, ZBTB48, ZBTB49, ZBTB5, ZBTB6, ZBTB7A, ZBTB7B, ZBTB7C, ZC2HC1A, ZC2HC1B, ZC3HC1, ZFAND2B, ZFAND3, ZFAND4, ZFAND5, ZFAND6, ZFPL1, ZMIZ1, ZMIZ2, ZMYND11, ZMYND8, ZNF395, ZNF598, ZNFX1, ZNHIT2, ZNRF1, ZNRF2, ZNRF3, ZNRF4, ZRANB1, ZRANB2, ZRANB3, ZSWIM2, ZYX, ZZEF1
